Paper: PMC8766725
Gene lists read by software from the paper's tables and supplementary files (Rummagene). Names were converted to human gene symbols, whatever the organism studied; row order is not kept.

Column: Table1.XLSX-Sheet1-value
Caption: Click here for additional data file
Genes (197): EFNA1 MT1E NR3C1 KLF7 WSB1 DCN MYH9 ENO2 PAM GALK1 NDRG1 XPNPEP1 B4GALNT2 PPP1R3C SDC2 NCAN SDC4 ENO1 F3 TPD52 PFKFB3 ZNF292 CASP6 PRDX5 GPC1 FAM162A GAPDHS EFNA3 ATP7A AKAP12 ETS1 GPC4 FOS CA12 LOX LXN ZFP36 BTG1 ERRFI1 ISG20 KDELR3 ACKR3 ENO3 JUN BCL2 HSPA5 KDM3A SERPINE1 SDC3 RRAGD SIAH2 NAGK SLC37A4 FOSL2 STC2 JMJD6 VEGFA HS3ST1 BHLHE40 PIM1 TIPARP PLAC8 CITED2 EXT1 CSRP2 RBPJ DUSP1 PFKP PGM2 FOXO3 MXI1 PKP1 BCAN DDIT3 HK2 CHST3 CXCR4 GCNT2 IGFBP3 PHKG1 CHST2 ADORA2B UGP2 GPI NEDD4L PGM1 TMEM45A FBP1 PYGM LDHA S100A4 KIF5A ALDOC KLF6 CDKN1C PDK1 TGM2 RORA CAV1 B3GALT6 TPST2 PDK3 PGAM2 PPP1R15A DTNA PFKL PLIN2 MAFF IL6 TNFAIP3 TES COL5A1 BRS3 SULT2B1 IDS MAP3K1 BGN BNIP3L PKLR EDN2 HDLBP STC1 PGF GYS1 LARGE1 LDHC HEXA HACL2 ALDOB AMPD3 IRS2 EGFR TGFBI MT2A NFIL3 CAVIN1 PRKCA TGFB3 ANXA2 P4HA2 ERO1A ANGPTL4 DDIT4 SLC6A6 VLDLR AK4 SLC2A1 IER3 SAP30 SLC2A5 HAS1 HK1 ADM SLC25A1 MIF GPC3 PGK1 TPI1 HMOX1 SRPX LALBA PPFIA4 SELENBP1 INHA CAVIN3 CDKN1A TKTL1 ANKZF1 PDGFB GRHPR KLHL24 CDKN1B GAPDH SCARB1 VHL NDST2 GCK NOCT IGFBP1 DPYSL4 STBD1 ATF3 GBE1 PCK1 PLAUR SLC2A3 P4HA1 PPARGC1A NDST1 CP TPBG GLRX GAA PNRC1 HOXB9 CCNG2 ALDOA

Column: fmolb-08-705148.nxml--ID; fmolb-08-705148.nxml--Genes
Caption: hypoxic genes related to osteosarcoma prognosis were selected using the random survival forest algorithm (**Table 2**)  The relative importance of prognosis-related hypoxic genesTESSDC3MXI1CAVIN1EGFRTPD52LOXMAFFMYH9PYGMNDRG1PPFIA4VEGFAPKLRLALBAHMOX1EFNA1SCARB1CASP6ANKZF1FAM162ASTC2P4HA1PFKFB3DCNPDK1
Genes (26): PPFIA4 PDK1 CASP6 STC2 EGFR PFKFB3 ANKZF1 LOX PKLR SCARB1 CAVIN1 MYH9 NDRG1 DCN P4HA1 MXI1 TPD52 TES VEGFA HMOX1 MAFF LALBA EFNA1 FAM162A SDC3 PYGM
